Paper: PMC12339387
Source: Rummagene, which extracts columns of genes from supplementary tables. Genes are given as human symbols even where the study used another organism, and not in the table's order.

Column: 41588_2025_2265_MOESM7_ESM.xlsx-Fig_7a-Fig_7a_Analyzed_Mass_spectrometry_data
Genes (1974): A2ML1 AADAT AARS1 AARS2 AASDHPPT ABAT ABCB7 ABCD3 ABCE1 ABCF1 ABHD10 ABHD11 ABHD2 ACAA1 ACAA2 ACACA ACAD9 ACADM ACADS ACADSB ACADVL ACAT1 ACAT2 ACBD3 ACIN1 ACLY ACO2 ACOT2 ACOT8 ACOT9 ACOX1 ACOX2 ACOX3 ACP1 ACSF3 ACSL1 ACSL3 ACTA2 ACTC1 ACTG1 ACTL6A ACTN1 ACTN2 ACTN3 ACTN4 ACTR1A ACTR1B ACTR2 ACTR3 ADAR ADD1 ADD3 ADNP ADPRHL1 ADSL ADSS2 AFDN AFG3L2 AGAP1 AGFG1 AGL AHCY AHCYL1 AHNAK AHSA1 AIFM1 AIMP1 AIMP2 AIP AK1 AK2 AK4 AKAP3 AKAP8L AKR1A1 AKR1B1 AKR7A2 ALDH18A1 ALDH1B1 ALDH1L2 ALDH2 ALDH3A2 ALDH4A1 ALDH5A1 ALDH6A1 ALDH7A1 ALDH9A1 ALDOA ALDOC ALKBH5 ALYREF AMACR ANAPC7 ANK3 ANP32B ANP32E ANXA1 ANXA11 ANXA2 ANXA5 ANXA6 ANXA7 AP1B1 AP1G1 AP1G2 AP1M1 AP1M2 AP1S1 AP1S2 AP1S3 AP2A1 AP2A2 AP2B1 AP2M1 AP2S1 AP3B1 AP3B2 AP3D1 AP3M1 APEX1 API5 APOD APRT AQR AR ARAF ARCN1 ARF3 ARF4 ARFGAP3 ARG2 ARHGAP35 ARHGDIA ARHGDIB ARHGEF2 ARID1A ARID1B ARID2 ARID3A ARID3B ARIH1 ARIH2 ARPC2 ARPC3 ARPC4 ASCC2 ASH2L ASNS ASPH ASS1 ATAD1 ATAD3A ATAD3B ATG101 ATG13 ATIC ATL3 ATP1A1 ATP2A1 ATP2A2 ATP5F1A ATP5F1B ATP5F1C ATP5IF1 ATP5MF ATP5PB ATP5PO ATP6V1A ATP6V1C1 ATP6V1H ATXN10 ATXN2 AZGP1 BAG5 BAIAP2L1 BANF1 BAZ1A BAZ1B BCCIP BCKDHB BCKDK BCL6 BCL7C BDH1 BLMH BLVRA BMI1 BPHL BPI BPIFA1 BPIFB1 BPNT1 BRAT1 BRD2 BRD3 BRD4 BRD7 BROX BSCL2 BTAF1 BTF3 BUB1B BUB3 BZW1 BZW2 C19orf53 C1QBP CA2 CACYBP CAD CALML3 CALR CAMK1 CAMK2B CAMK2G CAMP CAMSAP3 CAND1 CAND2 CANX CAP1 CAPN1 CAPN2 CAPRIN1 CAPZA1 CAPZA2 CAPZB CARM1 CARS1 CARS2 CASP2 CASZ1 CAT CBFA2T2 CBFB CBX1 CBX3 CBX4 CBX5 CBX8 CC2D1A CCAR1 CCAR2 CCDC124 CCDC47 CCDC6 CCDC7 CCNB1 CCNH CCNT1 CCT2 CCT3 CCT4 CCT5 CCT6A CCT6B CCT7 CCT8 CD2BP2 CDC37 CDC42 CDC42BPA CDC42BPB CDC5L CDC73 CDH1 CDH2 CDK1 CDK2 CDK3 CDK5 CDK5RAP3 CDK7 CDK8 CDKN2AIP CDSN CECR2 CELF1 CENPV CEP55 CFAP20 CFL1 CHAF1B CHAMP1 CHCHD2 CHD3 CHD4 CHD5 CHEK2 CIP2A CIRBP CKAP2 CKAP4 CKAP5 CKB CKMT1A CLIC1 CLINT1 CLNS1A CLPB CLPX CLTA CLTC CLU CLUH CMAS CMBL CMPK1 CNDP2 CNN2 CNN3 CNOT10 CNOT12 COASY COG5 COIL COL2A1 COPA COPB1 COPB2 COPE COPG1 COPG2 COPS2 COPS3 COPS4 COPS5 COPS7B COPZ1 CORO1B CORO1C CORO7 CPA4 CPNE1 CPNE3 CPSF1 CPSF2 CPSF3 CPSF6 CPSF7 CPT1A CRACR2B CREBBP CREG1 CRIP2 CRKL CRNKL1 CRNN CROT CS CSDE1 CSE1L CSK CSNK1A1L CSNK2A1 CSNK2A2 CSRP1 CSRP2 CST4 CSTB CSTF1 CSTF2 CSTF3 CTBP1 CTBP2 CTNNA1 CTNNA3 CTNNB1 CTNNBL1 CTNND1 CTNND2 CTPS1 CTR9 CTSG CTTN CUL1 CUL2 CUL3 CUL4A CUL4B CUL5 CWC22 CWC27 CWF19L1 CYFIP1 DAP3 DARS1 DARS2 DAZAP1 DBN1 DBNL DBR1 DBT DCAF7 DCAKD DCTN1 DCTN2 DCTN4 DDB1 DDI2 DDOST DDX1 DDX17 DDX18 DDX19A DDX20 DDX21 DDX39A DDX39B DDX3X DDX3Y DDX41 DDX42 DDX46 DDX47 DDX49 DDX5 DDX50 DDX6 DECR2 DEK DENR DERA DES DFFA DHCR24 DHCR7 DHRS7 DHRS7B DHX15 DHX16 DHX29 DHX30 DHX36 DHX38 DHX40 DHX57 DHX8 DHX9 DIAPH1 DIDO1 DIS3 DKC1 DLAT DLD DLST DMAP1 DMBT1 DNAAF5 DNAJA1 DNAJA2 DNAJA3 DNAJB1 DNAJB11 DNAJB8 DNAJC17 DNAJC2 DNAJC6 DNAJC7 DNAJC8 DNAJC9 DNM1L DNM2 DNM3 DNMT1 DNMT3A DNPEP DPF1 DPF2 DRG1 DRG2 DSG2 DSTN DTNA DUS3L DUSP9 DYNC1H1 DYNC1I2 DYNC1LI1 DYNLL1 ECH1 ECHS1 ECI1 ECI2 ECM1 ECPAS EDC3 EDC4 EEF1A1 EEF1A2 EEF1B2 EEF1D EEF1G EEF2 EEFSEC EFR3A EFTUD2 EGLN1 EIF1AX EIF2A EIF2AK2 EIF2S1 EIF2S2 EIF2S3B EIF3A EIF3B EIF3C EIF3D EIF3E EIF3F EIF3G EIF3H EIF3I EIF3L EIF3M EIF4A1 EIF4A2 EIF4A3 EIF4B EIF4E EIF4G1 EIF4G2 EIF4H EIF5 EIF5A EIF5A2 EIF5B EIF6 ELAC2 ELAVL1 ELOA EMD EML4 ENAH ENDOD1 ENGASE ENO1 ENO3 EP300 EPB41 EPB41L2 EPB41L5 EPHX1 EPM2AIP1 EPN1 EPPK1 EPRS1 EPS15L1 EPS8L2 EPX ERLIN1 ERLIN2 ESD ESRP1 ESRRA ESYT1 ESYT2 ETF1 ETFA ETFB ETFDH EWSR1 EXOC5 EXOSC10 EXOSC2 EXOSC3 EXOSC7 EXOSC8 EXOSC9 EYA3 EZR FAAH FABP5 FAHD1 FAM120A FAM171A2 FAM50A FANCD2 FANCI FARSA FARSB FASN FASTKD2 FASTKD4 FAU FBL FBXO22 FDXR FECH FEN1 FH FHL1 FIGNL1 FIP1L1 FKBP3 FKBP4 FKBP5 FKBP8 FLAD1 FLII FLNA FLNB FLOT2 FMR1 FOXA2 FOXC1 FOXP1 FPGT FRG1 FSCN1 FTO FUBP1 FUBP3 FUS FXR1 FXR2 G3BP1 G3BP2 GAK GALK1 GALK2 GALM GAPDH GAR1 GART GATAD2A GATAD2B GATD3 GBE1 GCAT GCN1 GDF15 GDI1 GDI2 GEMIN4 GFAP GFM1 GFPT1 GGA1 GGA2 GGA3 GGCT GGH GIGYF2 GINS4 GIT1 GLO1 GLRX3 GLS GLUD1 GMDS GMPS GNAI2 GNAI3 GNAS GNB2 GNL1 GNL3 GOLGA5 GOT2 GPD2 GPI GPS1 GPSM1 GPT2 GRB10 GRHL2 GRHPR GRSF1 GRWD1 GSE1 GSN GSPT1 GSR GSTK1 GSTM3 GSTP1 GTF2E1 GTF2E2 GTF2H1 GTF2H4 GTF2I GTF3C3 GTF3C4 GTF3C5 GTPBP1 GTPBP3 GTPBP4 GTSE1 GUF1 H1-0 H1-1 H1-2 H1-5 H2AC12 H2AC18 H2AX H2AZ2 H2BC3 H2BC9 H3-3A H3-7 H3C15 H4C1 HACD3 HACL2 HADH HADHA HADHB HAL HARS1 HAT1 HAUS3 HBB HBS1L HCFC1 HDAC1 HDAC2 HDAC3 HDAC6 HDGF HDGFL2 HDHD5 HDLBP HDX HEATR3 HERC2 HEXIM1 HGS HIBCH HIC2 HIP1 HIP1R HK1 HK2 HKDC1 HLTF HMBS HMCES HMGB1 HMGB2 HMGB3 HMGCL HMGCS1 HMGCS2 HNRNPA0 HNRNPA1 HNRNPA1L2 HNRNPA2B1 HNRNPA3 HNRNPAB HNRNPC HNRNPCL2 HNRNPD HNRNPDL HNRNPF HNRNPH1 HNRNPH2 HNRNPH3 HNRNPK HNRNPL HNRNPLL HNRNPM HNRNPR HNRNPU HNRNPUL1 HNRNPUL2 HP HP1BP3 HPRT1 HSD17B10 HSD17B4 HSDL2 HSF1 HSP90AA1 HSP90AB1 HSP90B1 HSPA14 HSPA1B HSPA1L HSPA2 HSPA4 HSPA4L HSPA5 HSPA8 HSPA9 HSPB1 HSPD1 HSPE1 HSPH1 HTATSF1 HTN1 IARS1 IARS2 IBA57 IDE IDH1 IDH2 IDH3A IDH3B IFRD2 IFT56 IGF2BP1 IGF2BP2 IGF2BP3 IGF2R IK IL36G ILF2 ILF3 ILK ILKAP IMMT IMPDH1 IMPDH2 INA INF2 INPP4A INTS14 INTS3 INTS9 IPO4 IPO5 IPO7 IPO8 IPO9 IQGAP1 IQGAP2 IRAK1 IRF2BP1 IRF2BP2 IRF2BPL IRS4 ISOC1 ISOC2 ITPR3 ITPRID2 ITSN1 IVD IWS1 JCHAIN JPH2 JUN KARS1 KAT7 KCMF1 KCTD12 KDM1A KDM3B KDM5B KDM5C KDM6A KHDRBS1 KHSRP KIF11 KIF22 KIF23 KIF2A KIF2C KIF4A KIF5A KIF5B KIFC1 KLHL13 KLHL26 KLHL7 KPNA1 KPNA2 KPNA3 KPNA4 KPNA5 KPNB1 KRT13 KRT18 KRT78 KTN1 L2HGDH LAD1 LANCL2 LARP1 LARP4 LARP4B LARP7 LARS1 LAS1L LASP1 LBR LCN2 LCP1 LDAF1 LDB1 LDHA LDHB LDHD LEO1 LIG1 LIG3 LIMA1 LIMCH1 LIMS1 LIN9 LMAN1 LMNA LMNB1 LMNB2 LOC102724594 LONP1 LONP2 LPCAT1 LPP LRPPRC LRRC40 LRRC47 LRRC59 LRSAM1 LSM12 LSM14A LSM2 LSM3 LSP1 LTA4H LTF LUC7L2 LUC7L3 LYPLAL1 LYZ M6PR MACROD1 MACROH2A1 MACROH2A2 MAGEA10 MAGEA4 MAGED1 MAGED2 MAGOH MALT1 MAOA MAP1B MAP2K3 MAP4 MAPK1 MAPK10 MAPK3 MAPRE2 MARCKS MAT2A MATR3 MBD3 MBNL1 MCCC1 MCCC2 MCM2 MCM3 MCM4 MCM5 MCM6 MCM7 MCMBP MCTS1 MDC1 MDH1 MDH2 ME1 ME2 MECP2 MED1 MED23 MEF2C MEIS2 METTL14 MFAP1 MIA3 MICAL1 MIDEAS MINK1 MIPEP MLH1 MMAA MMS19 MMUT MNAT1 MOCS3 MOGS MOV10 MPHOSPH8 MPO MPP1 MPRIP MRE11 MRI1 MRM3 MRPL1 MRPL2 MRPL22 MRPL28 MRPL34 MRPL37 MRPL39 MRPL4 MRPL40 MRPL44 MRPS17 MRPS22 MRPS23 MRPS27 MRPS28 MRPS30 MRPS31 MRPS34 MRPS35 MRPS5 MRPS7 MRPS9 MRTFA MSH2 MSH6 MSI1 MSI2 MSN MSTO1 MTA1 MTA2 MTAP MTCH2 MTDH MTHFD1 MTHFD1L MTPN MTREX MYEF2 MYG1 MYH10 MYH11 MYH9 MYL12A MYL6 MYO1B MYO1C MYO1D MYO6 NAA15 NACA NACC1 NADK2 NAGK NAMPT NANS NAP1L1 NAP1L4 NAPB NARS1 NARS2 NASP NAT1 NAT10 NBN NCAPD2 NCAPD3 NCAPG NCAPG2 NCAPH2 NCBP1 NCCRP1 NCKAP1 NCOA5 NDRG1 NDUFA10 NDUFA9 NDUFS1 NDUFS2 NDUFS3 NDUFS8 NDUFV1 NEB NECAP1 NEDD8 NELFA NELFB NELFCD NELFE NES NFIC NFIX NHLRC2 NIPBL NIPSNAP1 NKX2-1 NKX3-1 NLE1 NME1 NME2 NMT1 NOLC1 NONO NOP58 NOSIP NPEPPS NPLOC4 NPM1 NPM3 NR2F2 NSF NSMCE4A NSUN2 NT5C2 NT5DC2 NTPCR NUB1 NUCLEOLIN NUDC NUDT12 NUDT19 NUDT21 NUMA1 NUP107 NUP133 NUP155 NUP160 NUP205 NUP37 NUP54 NUP62 NUP93 NUP98 NVL NXF1 OAT OCRL OGA OGDH OGFOD1 OGT OLA1 ORC2 ORC3 ORC4 ORC5 OSBPL8 OSTF1 OTUB1 OXCT1 OXCT2 OXSM OXSR1 P4HB PA2G4 PABPC1 PABPC4 PABPN1 PACSIN1 PACSIN2 PACSIN3 PADI4 PAF1 PAFAH1B1 PAFAH1B2 PAICS PAPSS1 PARN PARP1 PAWR PAXBP1 PBRM1 PC PCBP1 PCBP2 PCCA PCCB PCID2 PCK1 PCK2 PCMT1 PCNA PCYT1A PCYT1B PDCD4 PDCD6IP PDE12 PDHA1 PDHA2 PDHB PDHX PDIA3 PDIA6 PDK1 PDK3 PDLIM1 PDLIM7 PDPR PDS5A PDS5B PDXP PEBP1 PELO PELP1 PEX5 PFKFB2 PFKL PFKM PFKP PFN1 PGAM1 PGAM5 PGD PGK1 PGM1 PGPEP1 PHAX PHB1 PHB2 PHC3 PHF10 PHF6 PHGDH PHKB PI4KA PIAS1 PIAS2 PICALM PIGS PIK3C2A PIK3R2 PIN1 PIP PIR PITPNA PITPNB PKM PKN2 PKP2 PKP3 PKP4 PLAA PLCB4 PLEC PLEKHG4 PLK1 PLRG1 PLS1 PLS3 PMPCA PMPCB PNKP PNP PNPT1 POF1B POGZ POLD1 POLD2 POLDIP2 POLDIP3 POLR1C POLR2A POLR2B POLR2C POLR3A POLR3C POLRMT POP1 PPA1 PPA2 PPIA PPIAL4G PPIB PPID PPIE PPIF PPIH PPIL2 PPIL4 PPL PPM1A PPM1G PPME1 PPP1CA PPP1CB PPP1CC PPP1R10 PPP1R12A PPP1R7 PPP1R8 PPP2CA PPP2R1A PPP2R1B PPP2R2A PPP3CC PPP4R3A PPP5C PQBP1 PRB1 PRCC PRDX1 PRDX2 PRDX3 PRDX4 PRDX5 PRDX6 PRIM2 PRKACA PRKACB PRKAG1 PRKAR1A PRKAR1B PRKAR2A PRKCD PRKCI PRKD1 PRKDC PRKRA PRMT1 PRMT3 PRMT5 PRMT6 PRP4K PRPF19 PRPF3 PRPF31 PRPF4 PRPF40A PRPF6 PRPF8 PRPH PRPS1L1 PRPS2 PRPSAP2 PRSS2 PRSS3 PSAT1 PSIP1 PSMA1 PSMA2 PSMA4 PSMA5 PSMA6 PSMA7 PSMA8 PSMB1 PSMB2 PSMB3 PSMB5 PSMB6 PSMC1 PSMC2 PSMC3 PSMC4 PSMC5 PSMC6 PSMD1 PSMD10 PSMD11 PSMD12 PSMD13 PSMD14 PSMD2 PSMD3 PSMD5 PSMD6 PSMD7 PSME3 PSMG1 PSMG2 PSPC1 PTBP1 PTBP2 PTCD1 PTCD3 PTGES3 PTPA PTPMT1 PTPN23 PUF60 PURA PUS1 PUS7 PYCR1 PYCR2 PYGB PYGL QRICH1 RAB10 RAB11B RAB1A RAB5C RAB7A RACK1 RAD21 RAD23B RAD50 RAD9A RAE1 RAI14 RALY RAN RANBP1 RANBP3 RANGAP1 RARS1 RARS2 RASAL3 RAVER1 RB1 RBBP4 RBBP5 RBBP7 RBFA RBFOX2 RBFOX3 RBL1 RBM10 RBM12 RBM12B RBM14 RBM15 RBM17 RBM22 RBM25 RBM26 RBM27 RBM3 RBM33 RBM39 RBM4 RBM47 RBM4B RBM8A RBMX RCC1 RCC2 RCN2 RCOR1 RDH11 RDX RECQL REPIN1 RETSAT RFC1 RFC2 RFC3 RFC4 RFC5 RHOA RHOB RHOC RING1 RIOX2 RMDN3 RNF2 RNF20 RNF214 RNGTT RNH1 RO60 RPA1 RPA3 RPAP3 RPL10 RPL10A RPL10L RPL11 RPL12 RPL13 RPL13A RPL14 RPL15 RPL17 RPL18 RPL18A RPL19 RPL21 RPL22 RPL22L1 RPL23 RPL23A RPL24 RPL26L1 RPL27 RPL27A RPL28 RPL29 RPL3 RPL30 RPL31 RPL34 RPL35 RPL35A RPL36 RPL37A RPL38 RPL4 RPL5 RPL6 RPL7 RPL7A RPL8 RPL9 RPLP0 RPLP1 RPLP2 RPN1 RPN2 RPP30 RPP40 RPRD1A RPRD1B RPS10 RPS11 RPS12 RPS13 RPS14 RPS15 RPS15A RPS16 RPS17 RPS18 RPS19 RPS2 RPS20 RPS23 RPS24 RPS25 RPS26 RPS27 RPS28 RPS29 RPS3 RPS3A RPS4X RPS4Y1 RPS4Y2 RPS5 RPS6 RPS6KA2 RPS7 RPS8 RPS9 RPSA RRBP1 RRM1 RRM2 RSF1 RTCA RTCB RTN3 RTN4 RTRAF RUFY1 RUVBL1 RUVBL2 RXRA RYR3 S100A11 S100A14 SAAL1 SACK1H SAE1 SAFB SAMHD1 SAP18 SARNP SARS2 SART1 SART3 SATB2 SBSN SCAMP3 SCFD1 SCML2 SCP2 SCRIB SCRN3 SCYL1 SCYL2 SDHA SEC13 SEC22B SEC23A SEC23B SEC23IP SEC24A SEC24B SEC24C SEC31A SELENBP1 SEMA3G SEMG1 SEPHS1 SERBP1 SERPINB6 SERPINH1 SET SF1 SF3A1 SF3A2 SF3A3 SF3B1 SF3B2 SF3B3 SF3B4 SF3B6 SFN SFPQ SFXN1 SGMS2 SH3GL1 SHMT1 SHMT2 SHTN1 SIN3A SIRT2 SIRT5 SKIC2 SKIC8 SKP1 SLC25A1 SLC25A11 SLC25A13 SLC25A24 SLC25A3 SLC25A5 SLC25A6 SLC30A4 SLC4A1AP SLIRP SMAD4 SMAP1 SMAP2 SMARCA1 SMARCA2 SMARCA4 SMARCA5 SMARCAD1 SMARCB1 SMARCC1 SMARCC2 SMARCD1 SMARCD2 SMARCD3 SMARCE1 SMC1A SMC2 SMC3 SMC4 SMCHD1 SMN1 SMR3B SMS SMU1 SMYD3 SNAP91 SND1 SNRNP200 SNRNP40 SNRNP70 SNRPA SNRPA1 SNRPB SNRPB2 SNRPC SNRPD1 SNRPD2 SNRPD3 SNRPE SNTB2 SNW1 SNX1 SNX2 SNX5 SNX6 SNX9 SON SORD SORT1 SP1 SPAG1 SPART SPATA20 SPDL1 SPIN1 SPR SPRR3 SPTAN1 SPTBN2 SRBD1 SRC SRGAP2C SRI SRM SRP54 SRP68 SRP72 SRPK1 SRPRB SRR SRRT SRSF1 SRSF10 SRSF12 SRSF2 SRSF3 SRSF5 SRSF6 SRSF7 SRSF8 SRSF9 SS18 SSB SSBP1 SSR1 SSR4 SSRP1 ST13 STAG2 STAM2 STAMBPL1 STAT1 STAT3 STAU1 STEEP1 STIM1 STIP1 STK25 STK39 STMN1 STOML2 STON2 STRAP STRBP STUB1 STX12 STX7 STXBP2 STYXL1 SUB1 SUCLA2 SUCLG2 SUGP2 SUGT1 SUMO1 SUMO3 SUN2 SUPT16H SUPT5H SUPV3L1 SURF4 SYMPK SYNCRIP SYPL1 TAB1 TAF15 TAGLN2 TALDO1 TARDBP TARS1 TARS2 TBC1D24 TBCB TBCD TBCE TBL1XR1 TBL2 TBP TBR1 TBX3 TCEA1 TCERG1 TCP1 TELO2 TERF2IP TES TEX2 TFRC TGM5 THNSL1 THOC1 THOC2 THOC3 THOC5 THOC6 THRAP3 THUMPD1 TIA1 TIAL1 TIGAR TIMELESS TIMM44 TIPRL TJP1 TKT TLE1 TLE3 TLE4 TLK1 TLN1 TLN2 TMEM109 TMLHE TMPO TNPO1 TNPO3 TOLLIP TOMM70 TOP1 TOP2A TOP2B TP53 TPI1 TPM1 TPM2 TPM3 TPP1 TPR TPX2 TRA2B TRAP1 TRIM21 TRIM24 TRIM25 TRIM28 TRIM33 TRIM9 TRIOBP TRIP13 TRIP6 TRMT10C TRMT112 TRMT1L TSEN34 TSFM TSG101 TSLIG3A TSLIG3B TSNAX TSR1 TST TTC4 TTK TTLL12 TUBA1B TUBA1C TUBA3C TUBA4A TUBAL3 TUBB TUBB2A TUBB2B TUBB3 TUBB4A TUBB4B TUBB6 TUBG1 TUBGCP2 TUFM TWF1 TXLNA TXLNG TXN TXNDC17 TXNL1 TXNRD1 TXNRD2 TYMP U2AF2 U2SURP UACA UAP1 UBA1 UBA2 UBA52 UBA6 UBAP2L UBE2M UBN2 UBR5 UBXN1 UBXN7 UCHL1 UFD1 UFL1 UGDH ULK3 UNC45A UPF1 UPF3B UQCRC1 UQCRC2 UQCRFS1 UROD USP10 USP11 USP13 USP14 USP39 USP48 USP5 USP7 VAC14 VAMP2 VARS1 VCL VCP VDAC1 VDAC2 VDAC3 VIM VIRMA VPS16 VPS26A VPS35 VPS35L VPS45 VPS51 VPS53 VRK1 VTA1 VTN WARS1 WDCP WDHD1 WDR1 WDR12 WDR26 WDR36 WDR5 WDR77 WDR82 WRNIP1 WTAP XAB2 XPNPEP3 XPO1 XPO5 XPO7 XPOT XRCC5 XRCC6 XRN2 YARS1 YARS2 YBX1 YBX3 YES1 YLPM1 YTHDF1 YTHDF2 YWHAB YWHAE YWHAG YWHAH YWHAQ YWHAZ YY1 YY2 ZBTB20 ZBTB21 ZC3H11A ZC3H15 ZC3H3 ZC3H4 ZC3HAV1 ZC3HAV1L ZFR ZG16B ZKSCAN1 ZMYM2 ZNF207 ZNF217 ZNF24 ZNF275 ZNF326 ZNF347 ZNF445 ZNRD2 ZRANB2 ZYX

Column: 41588_2025_2265_MOESM8_ESM.xlsx-Extended_Data_Fig_1b_c_f_g-Unnamed_0
Genes (7): AR ASCL1 HOXB13 HOXB2 HOXB7 HOXB9 INSM1
